Paper: PMC12324072
Gene lists read by software from the paper's tables and supplementary files (Rummagene). Names were converted to human gene symbols, whatever the organism studied; row order is not kept.

Column: nihms-2100239.nxml-Table_1-APOBEC
Genes (8): APOBEC3D, APOBEC3A, APOBEC3F, APOBEC3G, APOBEC3B, APOBEC1, APOBEC3C, APOBEC3H
